Paper: PMC8979432
Gene lists read by software from the paper's tables and supplementary files (Rummagene). Names were converted to human gene symbols, whatever the organism studied; row order is not kept.

Column: pgen.1010121.s009.xlsx-GWAS-REPORTED_GENE_S
Caption: of those interactions had one anchor originating from a gene promoter (Fig 4A and **S3 Table**)  Skin inflammatory disease specific SNPs and corresponding HiCuT interactions and genes.GWAS contains the GWAS dataset downloaded from NHGRI-EBI Catalog of human genome-wide association studies with accession number: EFO_0000676. SNP_matched_H3K27ac_interaction contains primary keratinocyte H3K27ac HiCuT interactions falling in the SNP region from GWAS. Genes_SNP_matched_interactions, contains the genes that were found overlapping in the regions from SNP_matched_H3K27ac_interaction.(XLSX)  Click here for additional data file
Genes (274): REV3L, IL23R, REL, BHLHE40, HSPA6, CMC1, YDJC, ATG16L1, SDC4, KLF13, OSTM1, DENND1B, TP63, EXOC2, RNF186, SLC45A1, CAMK2G, SLC9A8, SLC39A11, KCNH7, IL21, NOTCH1, CEP43, TNFSF18, CHST8, BTD, RUSC2, OR5B21, EBF1, RAP1GAP2, NFATC1, CD164L2, MYT1L, TNFSF15, FNDC3A, RIC8B, PUS10, RGS6, FASLG, CS, RASIP1, CARD6, ADCY7, EIPR1, ZNF365, LRRC43, IKZF3, KEAP1, RIGI, SP140, ADAM19, NPPA, PLCL2, ELMO1, RNF114, GART, CRB1, BMAL1, TNFSF8, NKX2-3, PTPN2, NR5A2, HIPK1, PSMG1, R3HCC1L, LRRC7, TNP2, ABHD5, TNFRSF14, CASR, MYPN, BSN, JAK2, UBASH3A, ERAP1, SPHK2, CD40, CARD14, INAVA, UBLCP1, ZC3H12C, PTPN22, C17orf67, BACH2, RAD50, SIRAL2, FAP, IL1R1, QTRT1, IL23A, TNFRSF1A, MST1, HNF4A, OSMR, STING1, IL13, CREM, NOD2, LCE3D, GPR35, PRKCQ, ELOA, SH2B3, IFNAR1, UBAC2, ATXN2L, DAG1, UQCR10, UBE2L3, ITPRID1, GSTCD, SLC26A3, TRAF3IP2, AKAP13, TSC1, ADCY3, AP5B1, CD6, STAT3, SDF4, CHUK, BLTP1, ERAP2, NFKBIA, CDKAL1, ANKRD30A, TENM3, IFNLR1, FIBP, IFNGR2, HDAC7, GNA12, TNIP1, PPP5C, NOS2, SBNO2, MGMT, INS, DNMT3A, NXPE1, ZMIZ1, FUT2, ITGAL, CARD9, IL18R1, CPEB4, ERN1, B3GNT2, SLIT3, CYTL1, SETD1A, ADO, RORC, SPRED2, FOS, STK11, DNMT3B, THADA, PARK7, SLC60A2, RAVER1, FNBP1, TLR4, NFKB1, BRAP, SCRN1, BBS7, NFKBIZ, TGM3, ETS1, IL31, GPR160, KPNA3, IL27, ZDHHC23, RBMX, TYRP1, SON, CSMD1, TARBP1, RPS6KB1, SKAP2, ADGRL2, STAT2, CD28, SBK1, CD226, JAZF1, GLYAT, POU2F3, GAL3ST2, AGK, TNFRSF6B, HLA-C, TSPAN14, BPTF, LTBR, FLT3, IL12B, CAPZB, TBL1XR1, TNFAIP3, LCE3A, CLEC16A, EFNB2, PDE4A, PKIG, AIM2, FUBP1, PRR5L, RUNX1, IRGM, IL1R2, TYK2, ACO1, CLIC6, FCGR2A, SPMIP7, SPATA2, SUOX, ZFYVE16, SMAD3, GCKR, PLAU, CCHCR1, CD40LG, MYRF, ALDH2, ASAP2, DAP, PTPRN2, ZNF831, LRRK2, ICAM5, IL2RA, LIPK, IL6R, IL10, IFIH1, FOSL2, RPS26, OSTN, NPEPPS, KSR1, LURAP1L, PRDM1, COG6, FBXL19, IRF5, ACTA2, SYNE2, PRKCB, NDFIP1, USP49, PAK5, TAGAP, IL5, SOCS1, ITLN1, BANK1, KLF4, RUNX3, ANTXR2, LCE3B, ZPBP2, IKBKE, ANKRD55, CXCR2, ZNF816, PRDX5, PTGER4, POLI, PPP2R3C, GUCY1A1

Column: pgen.1010121.s009.xlsx-Genes_SNP_matched_interactions-AGRN
Genes (270): FCGR2A, ZC3H12C, FOS, RPL41, CCL21, MBD2, PTPN22, DUSP28, RAVER1, CAVIN1, MBD6, TMED10, TNFAIP3, STAT3, GNL1, RAB5B, OSTM1, BTBD10, TRPM5, CNTNAP1, UBE2L3, KCNQ1, CDC37L1, SETD1A, POFUT4, IL1R1, ITLN1, UBTF, MCCD1, EFEMP2, DGKD, MICB, NCAPD2, RELA, PAN3, CCDC88B, RNF213, ETS1, EHD2, OVOL1, PSMG2, CTDP1, IRF1, FCMR, IZUMO1, NFKBIA, SPDYA, SLC36A1, ADA, LCE3A, TNFRSF1A, APEH, RNF123, IL10, PCNX3, TRNP1, YDJC, MUC22, CCND2, RPS26, CNPY2, RAD50, KCNK4, MAP3K6, TNIP1, CDSN, UQCR10, TEN1, PRPF6, GBA1, SNX32, FYN, GPC1, BHLHE40, PROX1, RCAN3, PSORS1C1, GPR3, ANXA6, OSMR, PSMC3IP, DDIT3, MICA, RPS6KA4, ZGPAT, ZNF816, DYNLT5, LTBR, PA2G4, ORMDL2, VEGFB, GM2A, KLHL29, CCDC116, MYOM3, SPHK2, CNN2, DDX59, PIANP, KPRP, MRPL51, BAX, FAM229B, P3H2, ADCY7, CDKN2D, CCR10, GPR137, PTTG1, PPT2, CCHCR1, CIMIP2B, SOCS1, NOTCH1, CLDN16, SLC22A5, PPP5C, ACO1, SCNN1A, BCKDK, PLAU, MMP19, PRRC2A, SLC9A8, KAT5, GPN1, WFDC10A, TTLL10, SLC39A11, DDX39B, COQ10A, PFDN6, SMCP, IFFO1, PSORS1C2, CCDC121, FUT2, STK11, CD27, FEM1B, ESYT1, IFIH1, VDAC2, DCLRE1B, IL36R, DENND1B, LRRC3C, MMP23B, MANBA, DNAJC4, DGKA, TSPAN14, UBLCP1, ARMC5, CMC1, THADA, FERMT3, STAT2, KEAP1, TNP2, RNF5, NRM, TUFT1, KIF3A, SMAD3, IL23R, ANKRD52, TNFRSF6B, ICAM5, ERAP2, KCNK2, POLI, FAS, JAK2, CD164L2, LNPEP, MUS81, TNC, DRAP1, DPF2, FIBP, KLC2, ZC3H10, FUT1, RBKS, DBP, DNMT3A, RNASEH2C, RNF145, C11orf68, SPACA4, RGL2, CS, PBX2, ESRRA, THBS3, ARHGAP45, APOF, CDK11B, PRSS36, GAPDH, PRSS8, FUBP1, RSBN1, PRDM1, BMAL1, ARFRP1, TAPBP, RETREG3, IL19, SLC60A2, PRM3, CTSW, CCL27, ARL8B, HLA-B, CARD9, ATF6B, C1QTNF12, TRIM65, FEN1, PIP5K1A, C6orf15, GPR35, FOSL2, HDAC7, STX4, ETS2, PFKM, AP5B1, MAP2K5, SLC39A5, PARK7, GRHL3, G3BP1, CFL1, MRPL38, LOC730098, STX1B, AGER, CCDC85B, TMEM258, FNBP1, DCTPP1, NUFIP1, NFKBIZ, B3GALT6, IKZF4, TRMT112, FOSL1, POLR2E, DDR1, ATP6V0A1, HSD3B7, RNF114, HLA-C, AIF1, FBXL19, DNAJC14, SUOX, TSEN54, AP1M2, USP54, ATOX1, NUDT22, SNAI1, TAPBPL, PHYHD1, SACK1E, IL23A
